Source: Rummagene, which extracts columns of genes from supplementary tables. Genes are given as human symbols even where the study used another organism, and not in the table's order.

Genes (5): CXCL10, GAPDH, IFNG, IL1B, STAT1
Column: ccid-17-311.nxml-Table_1-Unnamed_0

Paper: PMC10847670
